Paper: PMC9634631
Source: Rummagene, which extracts columns of genes from supplementary tables. Genes are given as human symbols even where the study used another organism, and not in the table's order.

Column: Table_4.XLSX-Overlap_adult__1_-_adult__2-Unnamed_6
Caption: Click here for additional data file
Genes (12): ARHGEF19, ARID5A, AVPI1, CGA, EVPL, FMO1, GGT7, KANK4, LCN2, LYVE1, PDLIM3, POF1B

Column: Table_4.XLSX-Overlap_adult__1_juvenile__1-Unnamed_6
Caption: Click here for additional data file
Genes (29): AOAH, ARHGAP30, BCL3, BIN2, CALCA, CCR7, CD1A, CD247, CD72, CGA, CSF1R, CYTH4, EVPL, GPNMB, GPR18, HHEX, HLA-DRA, IL4R, INPP5D, KRT10, LAX1, LCP2, LYVE1, MEDAG, PIM2, POU2F2, SAMHD1, SLA, TIMP1

Column: Table_4.XLSX-Overlap_adult__2_juvenile__1-Unnamed_6
Caption: Click here for additional data file
Genes (13): BPIFB3, CGA, CHI3L2, CP, EVPL, ITLN1, KIRREL2, KRT1, LYVE1, NOX1, PECAM1, S100A9, WLS

Column: Table_3.XLSX-SF_vs_CF_juvenile-Gene_name
Caption: Click here for additional data file
Genes (265): A1BG, A2ML1, ABCA6, ADAM23, ADGRL1, ADORA2B, AHSP, AICDA, ALOX12B, AOAH, APOBR, ARHGAP15, ARHGAP30, ARHGDIB, ARHGEF18, ARMC12, ARPC1B, ARVCF, ASPRV1, BANK1, BATF, BCL3, BIN2, BIRC3, BLK, BPIFB3, BTK, C1orf115, CALCA, CAMP, CASP8, CCL22, CCN3, CCR1, CCR7, CD163, CD180, CD19, CD1A, CD22, CD247, CD37, CD40, CD48, CD53, CD68, CD72, CD79B, CD86, CERS6, CGA, CGREF1, CHI3L1, CHI3L2, CLEC12A, CLEC12B, CNR2, CORO1A, CP, CPNE4, CR2, CSF1R, CSF2RA, CTLA4, CTSH, CTSK, CXCL13, CXCR5, CYTH4, DAPL1, DAPP1, DHRS9, DMP1, DNER, DOK3, DOK4, DRAM1, DSG1, E2F2, E2F8, EAF2, ENPEP, EPB41L1, EVI2B, EVPL, FAM25A, FAT3, FCAMR, FCER2, FCGBP, FCMR, FCRL1, FCRL2, FCRLA, FGF23, FKBP5, FLRT1, FXYD5, GAPT, GMFG, GPNMB, GPR18, GPR39, GPR65, GPSM3, GRAP, GRK3, HEMGN, HHEX, HLA-DRA, IBSP, IFNGR1, IGL, IKZF1, IKZF3, IL16, IL17F, IL2RA, IL33R, IL36RN, IL4R, IL6R, IL7, IL7R, INPP5D, IRF4, ITGAX, ITGB3, ITLN1, ITLN2, JPH3, KIRREL2, KLHL6, KLK13, KLK14, KLK7, KRT1, KRT10, KRT3, KRT78, KRT80, LAX1, LCP2, LDAF1, LGALS7, LHX8, LIMD2, LPXN, LRP2, LRRC20, LTB, LY6G6C, LY86, LYVE1, MAL, MCUB, MEDAG, MFSD2A, MKNK1, MMP1, MMP10, MMP12, MMP13, MNDA, MS4A1, MSMB, MUC1, MYBL2, MYBPH, MYRFL, NCF4, NDNF, NFKBID, NHLH1, NOX1, NPM1, NR3C2, NR4A1, OSCAR, OSR1, P2RY13, P2RY8, PADI2, PAX5, PCDH10, PECAM1, PGLYRP1, PHYHIP, PIK3CD, PIM2, PLA2G7, PLEK, PODXL2, POLE, POU2AF1, POU2F2, PPEF2, PPP2R2C, PRKCB, PRTN3, PSAPL1, PSORS1C2, PTPN7, PTPRC, PTPRR, RAC2, RBP4, RCSD1, RGS10, RHOH, RPL29, S100A8, S100A9, SAA1, SAMHD1, SAMSN1, SCD5, SCGB3A1, SDR9C7, SELL, SERPINF1, SIGLEC15, SLA, SLAMF9, SLC25A5, SLC2A4, SLC36A2, SLC4A1, SLC5A11, SLC7A7, SLCO1A2, SNX20, SPATA13, SPIB, SPINK5, SPOCK1, SPTA1, SYK, SYT1, TAGAP, TESPA1, TGM7, TIMP1, TIPE2, TLR10, TMPRSS11B, TMPRSS11E, TNF, TNFRSF13C, TNFSF13B, TPST2, TRAF3IP3, TREML2, TRIM3, TYRO3, UFM1, VAV1, VIL1, WAS, WLS, WNK2, XPNPEP2, ZC3H12A, ZNF214, ZNF831

Column: Table_3.XLSX-SF_vs_CF_juvenile-UniProtKB_Gene_Name_symbol
Caption: Click here for additional data file
Genes (111): ADAM23, AHSP, APOBR, ARHGAP15, ARHGDIB, ARMC12, BATF, BLK, BTK, C1orf115, CAMP, CCL22, CCN3, CCR1, CCR7, CD180, CD19, CD1C, CD37, CD53, CD79B, CD86, CGA, CHI3L1, CHI3L2, CLEC12B, CP, CSF2RA, CTSH, CTSK, CXCL13, CXCR5, DAPP1, DOK3, DRAM1, DSG1, E2F2, E2F8, EAF2, ENPEP, FAM25A, FCER2, FCRL2, FKBP5, GAPT, GPNMB, GPR18, GRK3, HAVCR2, HEMGN, HHEX, IFNGR1, IKZF1, IKZF3, IL17F, IL36RN, IL4R, IL7, IL7R, KRT3, LAX1, LDAF1, LIMD2, LTB, LY6G6C, LY86, LYVE1, MMP1, MMP10, MMP12, MMP13, MNDA, MS4A1, MYBL2, MYBPH, NCF4, NOX1, OSR1, PADI2, PAX5, PCDH10, PGLYRP1, PLA2G7, POU2AF1, PTPRC, PTPRR, RCSD1, RHOH, S100A8, S100A9, SDR9C7, SELL, SERPINF1, SIGLEC15, SLC25A5, SLC2A4, SLC4A1, SLC7A7, SLCO1A2, SNX20, TAGAP, TESPA1, TIMP1, TIPE2, TLR10, TMPRSS11E, TNFSF13B, TRAF3IP3, TRIM3, WLS, ZNF831

Column: Table_3.XLSX-SF_vs_CF_juvenile-HGNC_symbol
Caption: Click here for additional data file
Genes (251): A1BG, A2ML1, ABCA6, ADAM23, ADGRL1, ADORA2B, AHSP, AICDA, ALOX12B, AOAH, APOBR, ARHGAP15, ARHGAP30, ARHGDIB, ARMC12, ARPC1B, ARVCF, ASPRV1, BANK1, BATF, BCL3, BIN2, BIRC3, BLK, BMP8A, BPIFB3, BTK, BTLA, C1orf115, CALCA, CAMP, CASP8, CCL22, CCN3, CCR7, CD163, CD180, CD19, CD1A, CD22, CD247, CD37, CD48, CD53, CD68, CD72, CD79B, CD86, CERS6, CGREF1, CHI3L1, CHI3L2, CLEC12B, CNR2, CORO1A, CP, CPNE4, CR2, CSF1R, CSF2RA, CTLA4, CTSK, CXCL13, CXCR5, CYTH4, DAPL1, DAPP1, DCAF6, DHRS9, DMP1, DNER, DOK4, DRAM1, DSG1, E2F2, E2F8, EAF2, ELN, ENPEP, EPB41L1, EVI2B, EVPL, FAT3, FCAMR, FCER2, FCGBP, FCMR, FCRL1, FCRL2, FCRLA, FGF23, FKBP5, FLRT1, FXYD5, GAPT, GMFG, GPNMB, GPR18, GPR39, GPR65, GPSM3, GRAP, GRK3, HEMGN, HHEX, HLA-DRA, IBSP, IFNGR1, IKZF1, IKZF3, IL16, IL17F, IL21R, IL2RA, IL33R, IL4R, IL6R, IL7, IL7R, INPP5D, IRF4, ITGAX, ITLN1, ITLN2, JPH3, KIRREL2, KLHL6, KLK13, KLK14, KLK7, KRT1, KRT10, KRT78, KRT80, LAX1, LCE3C, LCP2, LDAF1, LHX8, LIMD2, LPXN, LRP2, LRRC20, LTB, LY6G6C, LY86, LY9, LYVE1, MAL, MCUB, MEDAG, MFSD2A, MKNK1, MMP1, MMP10, MMP12, MMP13, MNDA, MS4A1, MSMB, MUC1, MYBL2, MYBPH, MYRFL, NCF4, NDNF, NFKBID, NHLH1, NOX1, NPM1, NR3C2, NR4A1, OSCAR, OSR1, P2RY10, P2RY13, P2RY8, PADI2, PAX5, PCDH10, PECAM1, PGLYRP1, PHYHIP, PIK3CD, PIM2, PLA2G7, PLEK, PODXL2, POLE, POU2AF1, POU2F2, PPEF2, PPP2R2C, PRKCB, PRKN, PSAPL1, PSORS1C2, PTPRC, PTPRR, RAC2, RCSD1, RGS10, RHOH, S100A8, SAA1, SAMHD1, SAMSN1, SCD5, SCGB3A1, SDR9C7, SELL, SERPINF1, SIGLEC15, SLA, SLC2A4, SLC36A2, SLC4A1, SLC5A11, SLC7A7, SLCO1A2, SNX20, SPIB, SPINK5, SPOCK1, SPRR1B, SPTA1, SYK, SYT1, TAGAP, TESPA1, TGM7, TIMP1, TIPE2, TLR10, TMPRSS11B, TMPRSS11E, TNF, TPST2, TRAF3IP3, TREML2, TRIM3, TYRO3, UFM1, VAV1, VIL1, WAS, WLS, XPNPEP2, ZC3H12A, ZNF214, ZNF831

Column: Table_3.XLSX-SM_vs_CM_juvenile-Gene_name
Caption: Click here for additional data file
Genes (6): GDI2, MTMR9, RIDA, RPL15, RPL36AL, SLC4A1

Column: Table_3.XLSX-SF_vs_CF_adult-Gene_name
Caption: Click here for additional data file
Genes (192): ABI3, ACKR5, AIF1, ALDH1L2, ANGPTL4, AOAH, APOL3, ARG1, ARHGAP30, ARHGAP9, ARHGEF19, ARID5A, ATP8A2, AVPI1, BAK1, BAZ1A, BCL3, BIN2, BPIFB1, BTG2, C1QA, C1QB, C1QC, C1orf162, C2, C5AR1, C5orf46, C6orf15, CALCA, CAMK4, CAND2, CASP4, CCL5, CCR7, CD14, CD1A, CD2, CD247, CD38, CD3E, CD5, CD6, CD72, CD74, CD80, CD83, CD96, CGA, CNTN1, COL14A1, CRISPLD1, CRYM, CSF1R, CTSS, CXCL10, CXCL9, CXCR4, CXCR6, CYTH4, DACT1, DNASE1L3, DOK2, DUSP2, DUT, EFEMP1, EOMES, EPSTI1, EVPL, FAM110D, FASLG, FBLN1, FCER1G, FMNL1, FMO1, FNDC5, FYB1, GABRA4, GABRB3, GADD45A, GBP1, GBP4, GBP5, GGT7, GIMAP1, GIMAP2, GIMAP5, GIMAP6, GJA3, GLP1R, GPNMB, GPR171, GPR18, GSDMD, GUCY1A1, GZMH, HCK, HCLS1, HHEX, HLA-DMA, HLA-DMB, HLA-DOB, HLA-DPA1, HLA-DPB1, HLA-DRA, HRH2, ICAM1, IGK, IL10RA, IL27RA, IL4R, INPP5D, IRF1, IRF5, ISL2, JAML, KANK4, KRT10, LAG3, LAT, LAX1, LCK, LCN2, LCP2, LDB3, LMAN1L, LTBP2, LYVE1, MAOB, MEDAG, MME, MPPED2, MRPS33, MS4A18, MTMR11, MYO1F, MYO1G, NBPF4, NCR3, NLRC5, NOS3, OTOP1, P2RY10, PDK4, PDLIM3, PFN2, PIM2, POF1B, POU2F2, PPM1J, PRF1, PSAT1, PSMB10, PSMB8, PSMB9, PSME2, RAB26, RAP1GAP, RET, RGS1, RNF19B, RRP12, RUNX3, SAMHD1, SCN5A, SELP, SH2D1A, SH2D2A, SIGLEC10, SIRPB2, SLA, SLAMF1, SLAMF8, SLC12A9, SLC44A3, ST3GAL1, STC2, STK40, TAP1, TAP2, TBX21, TCN1, TIMP1, TMED3, TMEM254, TNFRSF1B, TNFRSF9, TRA, TYROBP, UBD, ZAP70, ZFP36, ZNF683

Column: Table_3.XLSX-SF_vs_CF_adult-UniProtKB_Gene_Name_symbol
Caption: Click here for additional data file
Genes (83): AIF1, ALDH1L2, ANGPTL4, ARID5A, AVPI1, BAK1, BTG2, C2, C6orf15, CCL5, CCR5, CCR7, CD14, CD1C, CD2, CD38, CD3E, CD5, CD6, CD80, CD96, CGA, CNTN1, COL14A1, CRISPLD1, CRYM, CTSS, CXCL10, DACT1, DNASE1L3, DUSP2, EFEMP1, FNDC5, GABRB3, GADD45A, GBP1, GGT7, GIMAP2, GLP1R, GPNMB, GPR171, GPR18, GPR84, GSDMD, HCLS1, HHEX, HLA-DOB, HLA-DPB1, HRH2, ICAM1, IL4R, IRF1, IRF5, IZUMO1, LAG3, LAT, LAX1, LCN2, LYVE1, MPPED2, MRPS33, MS4A18, NOS3, P2RY10, PDK4, PDLIM3, POF1B, PSMB9, PSME2, RGS1, RRP12, SELP, SH2D1A, SH2D2A, SIRPB2, SLAMF1, SLC12A9, STC2, TCN1, TIMP1, TNFRSF1B, TNFRSF9, ZAP70

Column: Table_3.XLSX-SF_vs_CF_adult-HGNC_symbol
Caption: Click here for additional data file
Genes (179): ABI3, ACKR5, AIF1, ALDH1L2, ANGPTL4, AOAH, APOL3, ARG1, ARHGAP30, ARHGAP9, ARHGEF19, ARID5A, ATP8A2, AVPI1, BAK1, BAZ1A, BCL3, BIN2, BTG2, C1QA, C1QB, C1QC, C1orf162, C2, C5AR1, C6orf15, CALCA, CAND2, CCL5, CCR7, CD14, CD1A, CD2, CD247, CD38, CD3E, CD5, CD6, CD72, CD74, CD80, CD83, CD96, CNTN1, COL14A1, CREM, CRISPLD1, CRYM, CSF1R, CTSS, CXCL10, CXCL2, CXCL9, CXCR4, CXCR6, CYTH4, DACT1, DACT3, DNASE1L3, DOK2, DUSP2, DUT, EFEMP1, EOMES, EPSTI1, EVPL, FAM110D, FASLG, FBLN1, FCER1G, FMNL1, FMO1, FNDC5, FYB1, GABRA4, GABRB3, GADD45A, GBP1, GBP4, GBP5, GGT7, GIMAP2, GJA3, GLP1R, GPNMB, GPR171, GPR18, GPR84, GSDMD, GUCY1A1, GZMH, HCK, HCLS1, HHEX, HLA-DMA, HLA-DMB, HLA-DOB, HLA-DPB1, HLA-DRA, HRH2, ICAM1, IL10RA, IL21R, IL27RA, IL4R, INPP5D, IRF1, IRF5, ISL2, KANK4, KRT10, LAG3, LAT, LAX1, LCK, LCN2, LCP2, LDB3, LMAN1L, LTBP2, LY9, LYVE1, MAOB, MEDAG, MME, MPPED2, MTMR11, MYO1F, MYO1G, NCR3, NLRC5, NOS3, OTOP1, P2RY10, PDK4, PDLIM3, PERP, PFN2, PIM2, POF1B, POU2F2, PPM1J, PRF1, PSAT1, PSMB10, PSMB8, PSME2, RAB26, RAP1GAP, RET, RGS1, RNF19B, RRP12, RUNX3, SAMHD1, SCN5A, SH2D1A, SIRPB2, SLA, SLAMF1, SLAMF8, SLC12A7, SLC12A9, SLC44A3, STC2, STK40, TAAR1, TAP1, TAP2, TBX21, TCN1, TIMP1, TNFRSF1B, TNFRSF9, TYROBP, UBD, ZAP70, ZFP36, ZNF683

Column: Table_3.XLSX-SM_vs_CM_adult-Gene_name
Caption: Click here for additional data file
Genes (327): ABT1, ACTN1, ADAMTS1, ADAMTS4, ADH4, ADH6, ADRB2, AEBP1, AGBL3, ALCAM, AMD1, AMOTL2, ANGPT4, ANGPTL2, AQP4, ARHGEF19, ARID5A, ARMC2, ARMH4, ATOX1, ATP6V0A4, AVPI1, BAG3, BARX2, BBS7, BCAN, BCR, BGLAP, BMAL1, BMP3, BPIFB3, BRD2, C11orf97, C1QTNF5, CA12, CA2, CAMK2G, CAPN5, CBS, CCDC15, CCDC180, CCDC74B, CCL28, CCN4, CD300LG, CDC20B, CDC42EP1, CDH23, CDO1, CELSR1, CEP164, CFB, CGA, CGN, CHI3L2, CHST12, CISH, CITED4, CLCA1, CLCA2, CLIC4, CNMD, COL10A1, COL2A1, COL5A1, COQ10B, CORO2A, CP, CRY2, CRYAB, CSRNP1, CSRP2, CST3, CXCL8, CYB5R3, CYP4X1, CYTL1, DDX56, DES, DNAH17, DNAJB2, DRC3, DTHD1, DUOX2, DUOXA1, ECI1, EFCAB7, EGLN3, EIF1, EIF4A1, ELOVL6, ERBB2, ERF, ERICH3, ERN2, ETV5, EVA1C, EVPL, FAM3D, FAT2, FBLN5, FCSK, FER1L6, FERMT1, FGFBP2, FHAD1, FILIP1L, FJX1, FLNA, FMO1, FRAS1, FRRS1, FTSJ3, FUT1, GABRP, GADD45G, GALNT7, GARS1, GCDH, GGT7, GJA5, GJB6, GPATCH4, GPT2, GPX6, GRB7, GSPT1, GTF2E2, HEPACAM, HLF, HOATZ, HP, HSD17B10, HSD17B13, HSD17B2, HSF2BP, HSPA12B, HSPA8, HYAL2, ID1, ID3, IFRD2, IFT172, IFT74, IFT81, IGF1, IGK, IGL, IL18, IL1B, IL36A, IL37, INSIG1, ISG20, ITGA5, ITLN1, ITM2C, JCHAIN, KANK4, KATNIP, KCNH3, KCNIP3, KCNQ1, KIAA1191, KIF19, KIRREL2, KLHL17, KRT1, KRTDAP, LCN1, LCN2, LDLR, LENG8, LMCD1, LMNA, LNX1, LPIN3, LRRN1, LYVE1, MAB21L3, MAFF, MALL, MAN2A1, MAP2K3, MAPKAPK3, MCFD2, MDC1, MMACHC, MMP9, MMRN2, MNS1, MOV10, MSMB, MTUS1, MUC16, MUC5AC, MYB, MYLIP, MYO1C, MYRIP, NAB2, NBEAL2, NCCRP1, NCEH1, NECTIN4, NEDD9, NES, NFIL3, NFX1, NOX1, NPY, NR1D1, NR4A3, NSUN7, NUPR1, NXPE3, NXT1, OCM, ODF2L, OFD1, OLFM2, OSGIN1, OVOL2, PAICS, PALMD, PAMR1, PDLIM3, PECAM1, PELO, PKDCC, PLA2G4F, PLEKHA6, PLS1, PNISR, POF1B, POLB, POU2AF3, PPIL6, PPP1R10, PPRC1, PRR15, PSCA, PTP4A1, PVR, PXDC1, RAB36, RASL10B, RASL11B, RASSF1, RNF32, RPL29, RPL36AL, RPRD1A, RRAD, RRS1, S100A12, S100A9, S100B, S100P, SAMD4A, SERPINB5, SF1, SFPQ, SFRP2, SFTPD, SLC13A5, SLC16A13, SLC34A2, SLC3A2, SLC43A3, SLC5A8, SLC7A1, SMOC2, SMOX, SPINK9, SRPRA, STRA6, STRBP, SUB1, SUCO, SULT1C3, SUSD5, SYN3, SYNPO, TAGLN, TAGLN2, TBCEL, TCIM, TENM4, TFF1, TGFB3, THBS1, TIMP3, TINAGL1, TLCD2, TMC5, TMEM132D, TMEM67, TMPRSS11A, TMPRSS4, TNC, TNFAIP6, TNFRSF12A, TNFRSF1A, TNFSF10, TNFSF13, TPM4, TRIL, TRIM26, TSPAN1, TSPAN7, TSPOAP1, TTC9, TUBA4A, UAP1, UBAP1L, UBE2G2, URB2, USP2, VASN, VIM, VPS37B, WDR31, WDR54, WLS, XIRP1, ZRANB2

Column: Table_3.XLSX-SM_vs_CM_adult-UniProtKB_Gene_Name_symbol
Caption: Click here for additional data file
Genes (150): ABT1, ADAMTS1, ADAMTS4, ADH1A, ALCAM, AQP4, ARID5A, AVPI1, BARX2, BGLAP, BMP3, CA12, CA2, CAMK2G, CAPN5, CCDC15, CCL4, CCN4, CDO1, CFB, CGA, CGN, CHI3L2, CISH, CITED4, CLCA2, CLMP, COL10A1, COL2A1, COQ10B, CORO2A, CP, CRYAB, CSRP2, CST3, CXCL8, CYP4X1, CYTL1, DNAJB2, DTHD1, DUOXA1, EIF1, ELOVL6, ERBB2, ERICH3, ETV5, FBLN5, FCSK, FGFBP2, FILIP1L, FRRS1, GABRP, GALNT7, GGT7, GJA5, GJB6, GPATCH4, GPT2, GPX6, GSPT1, HEPACAM, HOATZ, HP, HSD17B13, HSD17B2, HSPA12B, ID1, ID3, IFT172, IFT74, ISG20, JCHAIN, KATNIP, KCNH3, KCNIP3, KRTDAP, LCN2, LCT, LMCD1, LMNA, LPIN3, LYVE1, MAB21L3, MAN2A1, MAP2K3, MAPKAPK3, MMACHC, MOV10, MTUS1, MYB, NAB2, NEDD9, NFIL3, NFX1, NOX1, NPY, NR1D1, NSUN7, NUPR1, NXT1, PALMD, PAMR1, PDLIM3, PELO, PLS1, POF1B, POU2AF3, PPIL6, PPRC1, PRR15, RAB36, RNF32, RPRD1A, RRAD, S100A9, S100B, SF1, SFRP2, SLC16A13, SLC3A2, SLC43A3, SLC5A8, SLC7A1, SMOX, SPINK9, SRPRA, SUB1, TCIM, THBS1, TIMP3, TINAGL1, TMEM67, TMPRSS4, TNC, TNFAIP6, TNFRSF1A, TNFSF10, TRIM26, TSPAN1, TTC9, TUBA4A, UAP1, UBE2G2, URB2, USP2, VIM, WDR31, WDR54, WLS, ZRANB2

Column: Table_3.XLSX-SM_vs_CM_adult-HGNC_symbol
Caption: Click here for additional data file
Genes (302): ABT1, ACTN1, ADAMTS1, ADAMTS4, ADH4, ADH6, ADRB2, AEBP1, AGBL3, ALCAM, AMOTL2, ANGPT4, ANGPTL2, AQP4, ARHGEF19, ARID5A, ARMC2, ARMH4, ATOX1, ATP6V0A4, AVPI1, BAG3, BARX2, BBS7, BCAN, BCR, BGLAP, BMAL1, BMP3, BPIFB3, BRD2, C11orf97, C1QTNF5, CA12, CA2, CAMK2G, CAPN5, CBS, CCDC15, CCL28, CCN4, CD300LG, CDC20B, CDC42EP1, CDH23, CDO1, CEP164, CFB, CHI3L2, CISH, CITED4, CLCA1, CLCA2, CLIC4, CNMD, COL2A1, COQ10B, CORO2A, CP, CREM, CRY2, CSRNP1, CSRP2, CXCL8, CYB5R3, CYP4X1, CYTL1, DDX56, DES, DNAH17, DNAJB2, DRC3, DTHD1, DUOX2, ECI1, EFCAB7, EGLN3, EIF1, ELOVL6, ENSA, ERBB2, ERF, ERICH3, ERN2, ETV5, EVA1C, EVPL, FAM3D, FAT2, FBLN5, FCSK, FER1L6, FERMT1, FGFBP2, FHAD1, FILIP1L, FJX1, FLNA, FMO1, FRAS1, FRRS1, FTSJ3, FUT2, GABRP, GADD45G, GALNT7, GARS1, GCDH, GGT7, GJA5, GJB6, GPATCH4, GPT2, GPX6, GRB7, GSPT1, GTF2E2, HEPACAM, HLF, HOATZ, HSD17B10, HSD17B13, HSD17B2, HSF2BP, HSPA12B, HSPA8, HYAL2, ID1, ID3, IFT172, IFT74, IFT81, IGF1, IL18, IL1B, IL36A, IL37, INSIG1, ISG20, ITGA5, ITLN1, ITM2C, JCHAIN, KANK4, KATNIP, KCNH3, KCNIP3, KCNQ1, KIAA1191, KIF19, KIRREL2, KRT1, KRTDAP, LCN1, LCN2, LDLR, LENG8, LIAT1, LMCD1, LMNA, LNX1, LPIN3, LRRN1, LYVE1, MAB21L3, MAFF, MALL, MAN2A1, MAP2K3, MAPKAPK3, MCFD2, MDC1, MMACHC, MMP9, MMRN2, MNS1, MOV10, MRS2, MSMB, MTUS1, MUC16, MYB, MYLIP, MYO1C, MYRIP, NAB2, NBEAL2, NCCRP1, NCEH1, NECTIN4, NEDD9, NES, NFIL3, NFX1, NOX1, NPY, NR1D1, NR4A3, NSUN7, NUPR1, NXPE3, NXT1, ODF2L, OFD1, OLFM2, OSGIN1, OVOL2, PAICS, PALMD, PAMR1, PDLIM3, PEBP4, PECAM1, PELO, PKDCC, PLA2G4F, PLEKHA6, PLS1, PNISR, POF1B, POLB, POU2AF3, PPIL6, PPP1R10, PPRC1, PRR15, PSCA, PVR, PXDC1, RAB36, RASL10B, RNF32, RPRD1A, RRAD, RRS1, S100A12, S100B, S100P, SAMD4A, SERPINB5, SF1, SFPQ, SFRP2, SFTPD, SLC13A5, SLC16A13, SLC34A2, SLC3A2, SLC43A3, SLC5A8, SLC7A1, SMOC2, SMOX, SPINK9, SRPRA, STRA6, STRBP, SUB1, SULT1C3, SUSD5, SYN3, SYNPO, TAGLN2, TBCEL, TCIM, TENM4, TFF1, TGFB3, THBS1, TIMP3, TINAGL1, TLCD2, TMC5, TMEM132D, TMEM67, TMPRSS11A, TMPRSS4, TNC, TNFAIP6, TNFRSF12A, TNFRSF1A, TNFSF13, TOMM20, TPM4, TRIL, TRIM26, TSPAN1, TSPOAP1, TUBA4A, UAP1, UBAP1L, UBE2G2, URB2, USP2, VASN, VIM, VPS37B, WDR31, WDR54, WLS, XIRP1, ZRANB2

Column: Table_2.XLSX-Overlap_adult__1_-_adult__2-Unnamed_6
Caption: Click here for additional data file
Genes (5): EIF2S3, SLC18A2, SLC1A1, SUCO, TEX14

Column: Table_1.XLSX-SF_vs_SM_juvenile-Gene_name
Caption: steroid-binding (FEL1A, CH1 CITED4, CISH, etc.) showed differential gene expression between conditions (Figure 3A; **Supplementary Table 1**)  Click here for additional data file
Genes (27): ARMC12, CCN3, CLSTN1, CRABP2, CSN3, DRC3, ENG, FKBP5, GDI2, GRIN2C, IGF2R, IGL, KAZN, MTHFD2, NFIX, NR1D1, OCA2, PPP1R3C, RASD1, RPL15, S100A5, SCGB3A1, SLC25A5, SUSD2, THBS4, WNT16, ZBTB16

Column: Table_1.XLSX-SF_vs_SM_juvenile-UniProtKB_Gene_Name_symbol
Caption: steroid-binding (FEL1A, CH1 CITED4, CISH, etc.) showed differential gene expression between conditions (Figure 3A; **Supplementary Table 1**)  Click here for additional data file
Genes (13): ARMC12, CCN3, CRABP2, CSN3, FKBP5, KCNE1, MTHFD2, NR1D1, PPP1R3C, RPL15, SLC25A5, SUSD2, WNT16

Column: Table_1.XLSX-SF_vs_SM_juvenile-HGNC_symbol
Caption: steroid-binding (FEL1A, CH1 CITED4, CISH, etc.) showed differential gene expression between conditions (Figure 3A; **Supplementary Table 1**)  Click here for additional data file
Genes (21): ACSM4, ARMC12, CCN3, CLSTN1, CRABP2, CSN3, DRC3, ENG, FKBP5, IGF2R, NFIX, NR1D1, OCA2, PPP1R3C, RASD1, S100A5, SCGB3A1, SUSD2, THBS4, WNT16, ZBTB16

Column: Table_1.XLSX-SF_vs_SM_adult-Gene_name
Caption: steroid-binding (FEL1A, CH1 CITED4, CISH, etc.) showed differential gene expression between conditions (Figure 3A; **Supplementary Table 1**)  Click here for additional data file
Genes (124): ADH6, AKR1B10, APOL3, ARSI, AZGP1, BCL3, BNIP5, BPIFA1, BPIFB3, BTN2A2, C4A, C4BPA, C5AR1, CASP4, CD1A, CDC20B, CDO1, CHI3L1, CHI3L2, CIMIP4, CITED4, CLDN23, CNTN1, CP, CTNNA2, CTSC, DPYS, DUOXA2, DYNC1I1, EFEMP1, EIF2S3, EMILIN2, ENPP1, ERAP1, ERN2, FER1L6, FGD2, FLRT1, GABRB3, GBP4, GJC3, GLRX2, GPR39, HLA-DPB1, HSPB7, ICAM1, IGK, IGL, IL10RA, IL18, IRF4, ISG20, JCHAIN, JUN, KCTD15, KSR1, LCN1, LCN2, LNX1, LRRTM1, MAP1B, MATN3, MTHFD2, MUC5AC, MYH7, MYO1G, NBEAL2, NCCRP1, NECTIN4, P2RX1, PALMD, PIK3CG, PIM2, PKDCC, PLA2G2A, PLXNB3, PPM1J, PPP2R2B, PRDM1, PRF1, PRKAR2B, PROB1, PSCA, PSMB8, PTP4A1, RAB26, RHOU, RIBC1, RNF149, RNF152, RPE65, S100P, SCAMP5, SGCG, SIGLEC5, SLAMF7, SLC16A3, SLC18A2, SLC1A1, SLC25A35, SLC35B2, SLC7A1, SLC7A8, SLC9A2, STEAP3, SUB1, SUCO, TAP2, TAPBP, TENT5C, TEX14, TEX15, TFF1, TGFB3, TLCD2, TLR2, TMEM254, TNFRSF13B, TNFRSF1B, TRIM2, TTC22, TTC38, VSIR, WLS

Column: Table_1.XLSX-SF_vs_SM_adult-UniProtKB_Gene_Name_symbol
Caption: steroid-binding (FEL1A, CH1 CITED4, CISH, etc.) showed differential gene expression between conditions (Figure 3A; **Supplementary Table 1**)  Click here for additional data file
Genes (48): ADH1A, AKR1B10, ARSI, C4BPA, CCDC141, CCK, CD1C, CDO1, CHI3L1, CHI3L2, CIMIP4, CITED4, CLDN23, CNTN1, CP, CTSC, EFEMP1, EMILIN2, GABRB3, HLA-DPB1, ICAM1, ISG20, JCHAIN, KCTD15, LCN2, MAP1B, MND1, MTHFD2, P2RX1, PALMD, PIK3CG, PRDM1, PRKAR2B, RNF152, RPE65, SLAMF7, SLC16A3, SLC1A1, SLC7A1, SLC7A8, SLC9A2, SUB1, TEX15, TLR2, TNFRSF13B, TNFRSF1B, VSIR, WLS

Column: Table_1.XLSX-SF_vs_SM_adult-HGNC_symbol
Caption: steroid-binding (FEL1A, CH1 CITED4, CISH, etc.) showed differential gene expression between conditions (Figure 3A; **Supplementary Table 1**)  Click here for additional data file
Genes (111): ADH6, AKR1B10, APOL3, ARSI, AZGP1, BCL3, BNIP5, BPIFA1, BPIFB3, BTN2A2, C4BPA, C5AR1, CD1A, CDC20B, CDO1, CHI3L1, CHI3L2, CIMIP4, CITED4, CLDN23, CNTN1, CP, CTNNA2, CTSC, DPYS, DUOXA2, DYNC1I1, EFEMP1, EMILIN2, ERAP1, ERN2, FER1L6, FGD2, FLRT1, GABRB3, GBP4, GJC3, GLRX2, GPR39, GRIK1, HLA-DPB1, HSPB7, ICAM1, IL10RA, IL18, IRF4, ISG20, JCHAIN, JUN, KCTD15, KSR1, LCN1, LCN2, LNX1, LRRTM1, LY9, MAP1B, MATN3, MYH7, MYO1G, NBEAL2, NCCRP1, NECTIN4, P2RX1, PALMD, PERP, PIK3CG, PIM2, PKDCC, PLXNB3, PPM1J, PPP2R2B, PRDM1, PRF1, PRKAR2B, PROB1, PSCA, PSMB8, RAB26, RHOU, RIBC1, RNF152, RPE65, S100P, SCAMP5, SGCG, SLAMF7, SLC16A3, SLC18A2, SLC25A35, SLC35B2, SLC7A1, SLC7A8, SLC9A2, STEAP3, SUB1, TAP2, TAPBP, TEX14, TEX15, TFF1, TGFB3, TLCD2, TLR2, TNFRSF13B, TNFRSF1B, TRIM2, TTC22, TTC38, VSIR, WLS

Column: Table_1.XLSX-CF_vs_CM_adult-Gene_name
Caption: steroid-binding (FEL1A, CH1 CITED4, CISH, etc.) showed differential gene expression between conditions (Figure 3A; **Supplementary Table 1**)  Click here for additional data file
Genes (55): ADAMTS2, BGN, C1QTNF1, CA9, CHST12, COCH, COL3A1, COL5A1, COL6A2, COL6A3, COL8A2, CPXM1, DDAH2, DNAJC5B, EIF2S3, EPHA2, FBLN1, FBLN5, FGFBP2, FKBP10, FMOD, FNDC1, GSN, HHIPL1, HP, HPD, IGFBP4, LGALS1, LUM, LYSMD2, MMP2, NBL1, NR1D1, OLFM2, P3H3, P4HA3, PCOLCE, PDGFRL, PER1, RPL36AL, RRAD, SFRP2, SLC14A1, SLC18A2, SLC1A1, SMOC2, SUCO, TEX14, TF, TNC, TNNC1, TRIM3, TUSC3, UBE3D, WIF1

Column: Table_1.XLSX-CF_vs_CM_adult-UniProtKB_Gene_Name_symbol
Caption: steroid-binding (FEL1A, CH1 CITED4, CISH, etc.) showed differential gene expression between conditions (Figure 3A; **Supplementary Table 1**)  Click here for additional data file
Genes (24): BGN, C1QTNF1, CCK, COCH, CPXM1, DNAJC5B, FBLN5, FGFBP2, HP, HPD, IGFBP4, LGALS1, LUM, LYSMD2, MMP2, NR1D1, RRAD, SFRP2, SLC14A1, SLC1A1, TNC, TNNC1, TRIM3, UBE3D

Column: Table_1.XLSX-CF_vs_CM_adult-HGNC_symbol
Caption: steroid-binding (FEL1A, CH1 CITED4, CISH, etc.) showed differential gene expression between conditions (Figure 3A; **Supplementary Table 1**)  Click here for additional data file
Genes (46): ADAMTS2, BGN, C1QTNF1, CA9, COCH, COL3A1, COL8A2, CPXM1, DDAH2, DNAJC5B, EPHA2, EYS, FBLN1, FBLN5, FGFBP2, FKBP10, FMOD, FNDC1, GRIK1, GSN, HPD, IGFBP4, LGALS1, LUM, MMP2, MRS2, NBL1, NR1D1, OLFM2, P3H3, P4HA3, PCOLCE, PDGFRL, PER1, RRAD, SFRP2, SLC14A1, SLC18A2, SMOC2, TEX14, TNC, TNNC1, TRIM3, TUSC3, UBE3D, WIF1
